Gene lists read by software from the paper's tables and supplementary files (Rummagene). Names were converted to human gene symbols, whatever the organism studied; row order is not kept.

Genes (194): ACSF2, AGAP3, ANLN, ARHGAP11A, ARHGEF39, ASF1B, ASPM, ATAD3A, ATAD3B, AUNIP, AURKA, AURKB, BET1, BIRC5, BLM, BUB1, BUB1B, CCNA2, CCNB1, CCNB2, CCNE1, CCNF, CDC20, CDC25A, CDC25C, CDC45, CDC6, CDCA2, CDCA3, CDCA5, CDCA8, CDK1, CDKN2C, CDKN2D, CDKN3, CDT1, CENPA, CENPE, CENPF, CENPH, CENPK, CENPN, CENPU, CENPW, CEP55, CEP78, CIP2A, CIT, CKS2, CMSS1, DBF4, DBF4B, DDIAS, DEPDC1, DIAPH3, DLGAP5, DTYMK, DUS1L, E2F1, E2F2, E2F8, ECT2, EME1, ERCC6L, ESPL1, EXO1, EZH2, FANCA, FANCD2, FANCI, FBXO43, FOXM1, GINS1, GINS2, GSDMB, GTSE1, H2AX, HASPIN, HELLS, HJURP, HMGB2, HMMR, INCENP, IQGAP3, KIF11, KIF14, KIF15, KIF18A, KIF18B, KIF20A, KIF22, KIF23, KIF2C, KIF4A, KIF4B, KIFC1, KLHL17, KNSTRN, KPNA2, LMNB1, LMNB2, LRR1, MAD2L1, MCM2, MCM7, MELK, MKI67, MME, MND1, MPHOSPH6, MTFR2, MVD, MYB, MYBL2, NCAPD2, NCAPG, NCAPG2, NDC80, NEIL3, NEK2, NOC2L, NUF2, ORC6, OSER1, PARPBP, PBK, PCLAF, PCNA, PHF19, PIF1, PIMREG, PKMYT1, PLK1, PLK4, POC1A, POLQ, PRC1, PSMD3, PSMD7, PTTG1, RACGAP1, RAD51, RAD51AP1, RAD54L, RANBP1, RCC1, RCCD1, RDM1, RECQL4, REXO5, RFC4, RHNO1, RMI2, RNASEH2A, RNFT2, RRM2, RUMY1, RUMY2, RUMY4, SACK1D, SAPCD2, SGO1, SGO2, SHCBP1, SIX1, SKA1, SKA3, SLC26A6, SNRPA1, SP5, SPAG5, SPC24, SPC25, STMN1, TACC3, TCF19, TEDC2, THOP1, TICRR, TK1, TOP2A, TPX2, TRIP13, TROAP, TTK, TUBA1B, UBE2S, UBE2T, USP39, WDR62, WRAP73, ZNF593, ZNHIT3, ZWINT
Column: 40001_2023_1575_MOESM1_ESM.docx-0-Correlated_Gene
Caption: we downloaded the top 200 differentially expressed genes presenting a positive relationship (Additional file **1**)  Additional file 1: Table S1. The top 200 genes positively correlated with UBE2C. Table S2. The top 200 genes negatively correlated with UBE2C

Genes (192): ABCD3, ADAMTS15, ADAMTS8, ADCYAP1R1, AFF1, AFF4, ANKEF1, ARHGAP1, ARHGEF12, ARHGEF17, ARHGEF40, ATF7, ATF7IP, ATP1B2, ATRX, AVPR1B, BAAT, BAZ2B, BCLAF3, BLOC1S5, BMPR2, BPTF, BTBD8, CACNA1H, CC2D2A, CCKBR, CDKL1, CDSN, CERT1, CFAP126, CFAP221, CGNL1, CHD9, CHM, CHURC1, CLCC1, CNOT12, CPNE8, CREBL2, CRY2, CRYAB, CSNK2A3, CTNND1, CTSO, CUL4B, CUL5, CWF19L2, CXADR, CYP2C18, DCAF6, DHX29, DIXDC1, DRC12, DSP, DST, DUSP22, DYDC1, DYDC2, EFHD1, EGFR, ELFN1, EPB41L5, EPC1, EPHA3, ERN1, FAM161B, FAXDC2, FBXL17, FBXO3, FBXW11, FCHO2, FEM1C, FER, FGD4, FGGY, FNIP1, FPGT, GCNT4, GHR, GPRASP2, GRID1, H2BC1, HBG2, HEYL, HIPK3, HMBOX1, IFNAR1, IL6ST, JMJD1C, KATNAL1, KCNB1, KCND3, KCTD20, KLHL9, LAMC3, LEPROT, LNPEP, LPGAT1, LRRC8E, LYSMD3, MAP3K2, MAP9, MARF1, MBD5, MMAA, MTREX, NBEAL1, NDRG2, NEXN, NRXN3, OCLN, OGN, PAFAH1B2, PARD3, PARP8, PBLD, PCDHB11, PCDHB13, PCDHB3, PCDHB8, PDCD4, PGAP2, PHF21A, PHLDB2, PIK3AP1, PJA2, PKHD1, PLXDC2, POF1B, POLK, PPFIBP1, PPP1R1A, PRICKLE1, PROX1, PRSS35, PTPRG, PTPRJ, RAB18, RAD50, RASAL2, RGS7BP, RRAGB, RSF1, RTN4RL1, SBF2, SBNO1, SCN4B, SECISBP2L, SFT2D2, SGPP1, SHC1, SLC16A7, SLC17A1, SLC17A3, SLC25A46, SLC35F5, SLC39A14, SLC71A1, SMIM10L2B, SNORC, SPSB1, SRCAP, STUM, SYNJ1, TEAD1, THAP1, TNS1, TRAPPC13, TRIM23, TRIM33, TRIP11, UEVLD, USP25, USP32, USP9X, WDFY3, ZBED3, ZBTB20, ZBTB4, ZBTB44, ZCCHC24, ZNF154, ZNF253, ZNF254, ZNF426, ZNF429, ZNF43, ZNF432, ZNF616, ZNF641, ZNF689, ZNF737
Column: 40001_2023_1575_MOESM1_ESM.docx-1-Correlated_Gene

Genes (11): BAZ1B, BRCA1, CAND1, CBLL1, FBXO24, FBXO9, NOSIP, TRIP12, TSPAN17, UBE2C, UBOX5
Column: 40001_2023_Article_1575.nxml--Biological_Process
Caption: Expression Omnibus (GEO) database for analysis of those containing cholangiocarcinoma tumor tissue (n = **1**)  Summary of the alterations of gene associated with ubiquitination (GO:0016567) in cholangiocarcinoma (GSE26566)UBE2CTSPAN17TRIP12NOSIPCAND1BAZ1BCBLL1FBXO9FBXO24BRCA1UBOX5

Paper: PMC10724938
